Gene lists read by software from the paper's tables and supplementary files (Rummagene). Names were converted to human gene symbols, whatever the organism studied; row order is not kept.

Genes (15): FEM1B, FNTA, FNTB, GLB1, GOSR2, NAPA, NBAS, NSF, SCFD1, SNAP29, SNAP47, STX17, STX18, STX8, VTI1B
Column: pnas.2016730118.sd01.xlsx-Supplemental_Table_2_summary-Unnamed_1

Paper: PMC8000380
